Paper: PMC12905297
Gene lists read by software from the paper's tables and supplementary files (Rummagene). Names were converted to human gene symbols, whatever the organism studied; row order is not kept.

Column: 41467_2026_68332_MOESM5_ESM.xlsx-Table_S1a_AID_BioID_All_hits-Unnamed_1
Genes (380): AATF, ABCF1, ABCF2, ABR, ACACA, ACACB, AFF1, AFF3, AFF4, AFG3L2, AGTPBP1, AHCYL1, AHCYL2, AKAP11, ALG13, ANKHD1, ANKRD17, AP3B1, ARCN1, ASCC1, ASCC2, ASCC3, ATAD3A, ATP5F1A, ATP5F1B, ATXN10, AVEN, BAG2, BCR, BIRC6, BMS1, BOP1, BTF3, BUB1B, BYSL, CACTIN, CACYBP, CAD, CAND1, CC2D1A, CCDC124, CCDC47, CCDC88A, CCT2, CCT3, CCT4, CCT5, CCT6A, CCT7, CCT8, CDC37, CDK1, CDKAL1, CEP131, CFAP97, CIP2A, CIZ1, CLTC, CLUH, COPA, CREB5, CSDE1, CSTPP1, DCAF7, DDX20, DDX27, DDX3X, DDX5, DDX56, DENND4C, DGKH, DHRS7B, DHX29, DHX30, DHX57, DHX9, DIAPH3, DICER1, DNAJA1, DNAJA2, DNAJC7, DOCK4, DOP1B, DOT1L, DPM1, DRG1, DVL1, DVL2, DYNC1H1, ECD, ECH1, ECPAS, EEF1A1, EEF1A2, EEF1B2, EEF1D, EEF1G, EIF2A, EIF2AK2, EIF2B3, EIF2S1, EIF3A, EIF3B, EIF3D, EIF3F, EIF3G, EIF3L, EIF3M, EIF4A1, EIF4A2, EIF4B, EIF4ENIF1, EIF4G1, EIF4G2, EIF4G3, EIF5, ELAVL1, ELMO2, ENO1, ENTR1, ERCC6L, ESF1, FAM120A, FKBP4, FMR1, FTSJ3, FXR1, FXR2, G3BP1, G3BP2, GEMIN2, GEMIN4, GEMIN6, GEMIN7, GEMIN8, GEN1, GIGYF2, GNL2, GPATCH1, GPRASP2, GTPBP4, H2AC1, HAX1, HBS1L, HDAC6, HDLBP, HEATR3, HELZ, HMGN2, HNRNPA1, HNRNPA2B1, HNRNPC, HNRNPD, HNRNPF, HNRNPK, HNRNPL, HNRNPM, HNRNPR, HSP90AA1, HSP90AB1, HSPA9, HSPD1, HUWE1, HYOU1, IBTK, IGF2BP1, IGF2BP2, IGF2BP3, ILF3, INPP5F, IPO5, IPO7, IPO9, IRS4, ITPRID2, KIF1B, KIFBP, KMT2B, KRI1, LARP1, LARP1B, LARP4, LARP4B, LARP6, LRRC49, LSG1, LSM14A, LTN1, LTV1, MAP2K1, MAP4K4, MAPRE1, MARF1, MAT2A, MATR3, MCCC1, MCCC2, MCM7, MELK, MLF2, MLLT1, MLLT10, MLLT3, MLLT6, MOV10, MRTFA, MRTO4, MSTO1, MTHFD1, MTREX, MYO9B, N4BP2, NAP1L1, NAP1L4, NAT10, NAV1, NBN, NBR1, NCAPD3, NCAPH, NDUFA9, NIPSNAP2, NKRF, NOC2L, NOC3L, NOL10, NOP58, NPEPPS, NUBP2, NUDC, NUDCD2, NUDCD3, NUDT19, NUFIP2, PABPC1, PABPC3, PACSIN2, PAK4, PBDC1, PC, PCCA, PCCB, PDAP1, PDCD11, PELO, PHB1, PHB2, PIP4K2A, PIP4K2B, PJA2, POLR2A, POLR2B, POLR2C, PRKDC, PRRC2A, PRRC2C, PTBP1, PTPN14, PUM3, PURA, PYM1, RABL6, RAD50, RAE1, RALY, RANGAP1, RBFOX3, RBM11, RBM14, RBM7, RIOK1, RPAP2, RPAP3, RPF2, RPL11, RPL17, RPL18A, RPL21, RPL23A, RPL26, RPL28, RPL31, RPL35, RPL6, RPL7L1, RPL9, RPN1, RPS14, RPS15A, RPS23, RPS26, RPS4X, RPS6, RPS7, RPS9, RRP12, RRS1, SACS, SCYL1, SECISBP2, SERBP1, SFXN1, SHROOM3, SIN3B, SLC25A11, SMN2, SNRNP70, SNX9, SPATS2L, SPC25, SQSTM1, SRP54, SRP68, SRP9, SRPRA, SSRP1, ST13, STIP1, STOML2, STRAP, STUB1, SUGT1, SUPT6H, SYNCRIP, TARBP2, TCP1, TDRD3, THUMPD3, TJP2, TMEM160, TMEM97, TNRC6A, TOP3B, TP53, TPGS1, TRIM25, TRIM26, TRIM56, TRIP13, TRIP4, TRMT10C, TTC4, TTF2, TUBA1A, TUBA1B, TUBA1C, TUBB, TUBB2A, TUBB4A, TUBB4B, TUBB6, TUBG1, TUFM, TUT7, TXNDC9, UBAP2L, UBE2O, UBR5, UPF1, UPF2, UPF3B, USP16, USP9X, UTP14A, UTP15, UTP18, VARS1, VIPAS39, XPO1, XRN1, YARS1, YTHDC2, YTHDF1, YTHDF2, ZC3H15, ZC3H7A, ZC3HAV1, ZCCHC3, ZCCHC8, ZNF622

Column: 41467_2026_68332_MOESM5_ESM.xlsx-Table_S1a_AID_BioID_All_hits-Unnamed_2
Genes (298): AATF, ABCF1, ABCF2, ABR, ACACB, AFF1, AFF3, AFF4, AFG3L2, AGTPBP1, AHCYL1, AHCYL2, AKAP11, ALG13, ANKHD1-EIF4EBP3, ANKRD17, ARCN1, ASCC3, ATP5F1A, ATP5F1B, ATXN10, AVEN, BAG2, BCR, BIRC6, BMS1, BTF3, BUB1B, BYSL, CACTIN, CAND1, CC2D1A, CCDC47, CCDC88A, CCT2, CCT3, CCT5, CCT6A, CCT7, CCT8, CDC37, CDK1, CEP131, CFAP97, CIZ1, CLTC, COPA, CREB5, DCAF7, DDX20, DDX27, DDX56, DENND4C, DGKH, DHRS7B, DHX29, DHX30, DHX57, DHX9, DIAPH3, DICER1, DNAJA1, DNAJA2, DNAJC7, DOP1B, DOT1L, DPM1, DRG1, DVL1, ECD, ECH1, ECPAS, EEF1A1, EEF1A2, EEF1B2, EEF1D, EEF1G, EIF2A, EIF2AK2, EIF2B3, EIF3A, EIF3B, EIF3D, EIF3F, EIF3G, EIF3L, EIF3M, EIF4A1, EIF4A2, EIF4B, EIF4ENIF1, EIF4G1, EIF4G3, ELAVL1, ELMO2, ENO1, ENTR1, ESF1, FAM120A, FMR1, FXR1, FXR2, G3BP1, GEMIN2, GEMIN7, GEMIN8, GEN1, GIGYF2, GNL2, GPATCH1, GPRASP2, GTPBP4, H2AC1, HAX1, HBS1L, HDAC6, HDLBP, HEATR3, HELZ, HMGN2, HNRNPA1, HNRNPD, HNRNPF, HNRNPK, HNRNPL, HNRNPR, HSP90AB1, HSPA9, HSPD1, HUWE1, HYOU1, IBTK, IGF2BP2, IGF2BP3, ILF3, INPP5F, IPO5, IPO7, IPO9, IRS4, ITPRID2, KIF1B, KIFBP, KMT2B, LARP1B, LARP4B, LARP6, LRRC49, LSM14A, LTN1, LTV1, MAP2K1, MARF1, MAT2A, MATR3, MCCC1, MCCC2, MCM7, MELK, MLLT1, MLLT10, MLLT3, MLLT6, MOV10, MRTFA, MRTO4, MTHFD1, MTREX, MYO9B, N4BP2, NAP1L4, NAT10, NAV1, NBN, NBR1, NCAPD3, NCAPH, NDUFA9, NIPSNAP2, NKRF, NOC2L, NOC3L, NOL10, NOP58, NTN4, NUBP1, NUDC, NUDCD3, NUFIP2, PABPC1, PABPC3, PACSIN2, PBDC1, PC, PDCD11, PELO, PHB1, PIP4K2A, PIP4K2B, PJA2, POLR2A, POLR2B, POLR2C, PRKDC, PRRC2C, PTBP1, PTPN14, PURA, PYM1, RABL6, RAD50, RAE1, RALY, RBFOX3, RBM14, RIOK1, RP2, RPAP2, RPF2, RPL18A, RPL21, RPL23, RPL23A, RPL26, RPL28, RPL35, RPL6, RPL7L1, RPL9, RPN1, RPS15A, RPS23, RPS26, RPS4X, RRP12, SACS, SECISBP2, SERBP1, SHROOM3, SLC25A11, SMN2, SNRNP70, SNRPC, SNX9, SPATS2L, SQSTM1, SRPRA, SSRP1, ST13, STIP1, STOML2, STRAP, STUB1, SUPT6H, SYNCRIP, TARBP2, TJP2, TMEM97, TNRC6A, TOP3B, TP53, TPGS1, TRIM25, TRIM26, TRIM56, TRMT10C, TTF2, TUBA1A, TUBA1B, TUBA1C, TUBB, TUBB4B, TUBB6, TUBG1, TUFM, TUT7, UBAP2L, UBE2O, UBR5, UPF1, UPF2, UPF3B, USP16, UTP14A, UTP15, UTP18, VARS2, VIPAS39, XPO1, YARS1, YTHDF1, YTHDF2, ZBP1, ZC3H15, ZC3H7A, ZC3HAV1, ZCCHC3, ZNF622

Column: 41467_2026_68332_MOESM5_ESM.xlsx-Table_S1b_AID-BirA_sp_hits-Unnamed_1
Genes (122): AATF, ACACA, ACACB, AFF1, AFF3, AFF4, ALG13, BIRC6, BMS1, BOP1, CACTIN, CCT2, CCT3, CCT4, CCT5, CCT6A, CCT7, CCT8, CDKAL1, CIZ1, CLTC, CLUH, CREB5, CSTPP1, DCAF7, DDX27, DDX5, DDX56, DGKH, DHX9, DNAJC7, DOT1L, DVL2, ECH1, ESF1, FTSJ3, GEMIN4, GEMIN6, GEMIN7, GEMIN8, GNL2, GTPBP4, HELZ, HMGN2, HNRNPA1, HNRNPA2B1, HNRNPC, HNRNPD, HNRNPF, HNRNPK, HNRNPL, HNRNPR, HSPA9, HSPD1, HUWE1, IGF2BP2, IGF2BP3, ILF3, IRS4, ITPRID2, KMT2B, KRI1, LRRC49, MATR3, MCCC1, MCCC2, MLLT10, MLLT3, MLLT6, MOV10, MRTO4, MTREX, NAT10, NBN, NKRF, NOC2L, NOC3L, NOL10, NOP58, NUBP2, NUDT19, PCCA, PDCD11, PTBP1, PUM3, RAD50, RAE1, RALY, RBM11, RBM14, RBM7, RPF2, RPL17, RPL18A, RPL28, RPL31, RPL35, RPL6, RPL7L1, RPS26, RPS4X, RRP12, RRS1, SHROOM3, SIN3B, SLC25A11, SNRNP70, SYNCRIP, TCP1, TMEM97, TNRC6A, TP53, TPGS1, TRIM56, TUFM, TXNDC9, UBR5, UPF1, UTP14A, UTP15, UTP18, ZCCHC8

Column: 41467_2026_68332_MOESM5_ESM.xlsx-Table_S1b_AID-BirA_sp_hits-Unnamed_2
Genes (99): AATF, ACACB, AFF1, AFF3, AFF4, ALG13, BIRC6, BMS1, CACTIN, CCT2, CCT3, CCT5, CCT6A, CCT7, CCT8, CIZ1, CLTC, CREB5, DCAF7, DDX27, DDX56, DGKH, DHX9, DNAJC7, DOT1L, ECH1, ESF1, GEMIN7, GEMIN8, GNL2, GTPBP4, HELZ, HMGN2, HNRNPA1, HNRNPD, HNRNPF, HNRNPK, HNRNPL, HNRNPR, HSPA9, HSPD1, HUWE1, IGF2BP2, IGF2BP3, ILF3, IRS4, ITPRID2, KMT2B, LRRC49, MATR3, MCCC1, MCCC2, MLLT10, MLLT3, MLLT6, MOV10, MRTO4, MTREX, NAT10, NBN, NKRF, NOC2L, NOC3L, NOL10, NOP58, NUBP1, PDCD11, PTBP1, RAD50, RAE1, RALY, RBM14, RP2, RPF2, RPL18A, RPL23, RPL28, RPL35, RPL6, RPL7L1, RPS26, RPS4X, RRP12, SHROOM3, SLC25A11, SNRNP70, SNRPC, SYNCRIP, TMEM97, TNRC6A, TP53, TPGS1, TRIM56, TUFM, UBR5, UPF1, UTP14A, UTP15, UTP18
